Source: Rummagene, which extracts columns of genes from supplementary tables. Genes are given as human symbols even where the study used another organism, and not in the table's order.

Genes (9): SLC29A1 NT5E P2RY1 SLC28A2 ADA ADK ENTPD1 TNF IL1A
Column: v1.xml-Table_1-Gene

Paper: PMC3370120
